Source: Rummagene, which extracts columns of genes from supplementary tables. Genes are given as human symbols even where the study used another organism, and not in the table's order.

Genes (12): BAX, CCL2, CREB5, CSF1R, GSTP1, HMOX1, HNF4A, IL10, IL18, IL6, MYB, NQO1
Column: Table1.DOCX-0-Mouse_Gene
Caption: Click here for additional data file

Paper: PMC9086595
